Paper: PMC12872946
Gene lists read by software from the paper's tables and supplementary files (Rummagene). Names were converted to human gene symbols, whatever the organism studied; row order is not kept.

Column: 12672_2025_Article_4368.nxml--Exosomal_protein
Genes (5): FGA LBP PLG SERPINA1 TRIM28
